Paper: PMC4244759
Gene lists read by software from the paper's tables and supplementary files (Rummagene). Names were converted to human gene symbols, whatever the organism studied; row order is not kept.

Column: v1.xml-Table_I-Unnamed_0
Genes (6): MMP3, COL1A2, CCN2, TIMP3, MMP1, COL3A1
